Paper: PMC3218201
Gene lists read by software from the paper's tables and supplementary files (Rummagene). Names were converted to human gene symbols, whatever the organism studied; row order is not kept.

Column: v1.xml-Table_1-Gene_Protein
Genes (22): APEX1, ATM, BLM, ERCC1, ERCC5, EXO1, FEN1, MBD4, MLH1, MSH2, MSH3, MUTYH, NEIL2, OGG1, PARP1, POLB, XPA, XPC, XRCC1, XRCC2, XRCC3, XRCC4
